Source: Rummagene, which extracts columns of genes from supplementary tables. Genes are given as human symbols even where the study used another organism, and not in the table's order.

Genes (6): TCF7L2 HNF1B SLC25A19 SMNDC1 HEXA ADD3
Column: pgen.1002578.s012.xls-Sheet1-Unnamed_2
Caption: selection. Based on these studies we chose 7 candidate loci for further functional analyses (**Table S3**)  Functional annotation of the 7 genes selected for experimental validation.(XLS)  Click here for additional data file

Genes (26): C4orf46 TLN2 ADD3 EXOC5 MAP3K3 TCF7L2 LARS2 DPYD CYTIP TYRP1 XYLT1 SMNDC1 KIF3C DCK ADAM17 APPBP2 OXTR HEXA SLC25A19 HNF1B TTC14 ZNF586 NUBPL TMX3 RSPO4 PDE7B
Column: pgen.1002578.s010.xls-TableS1_SNP_details-SYMBOL; pgen.1002578.s011.xls-Table_S2-ID
Caption: that many SNPs showing extreme population differentiation interfere with their predicted miRNA regulatory interactions (**Table S1**)  The 30 SNPs and 26 human genes identified in this study. The confidence of miRNA target prediction and the associated selection statistics are also shown. Alternative transcripts of these genes as annotated by RefSeq are shown individually. Note that more than one miRNAs can share one target site and thus a single SNP can impact the regulation by multiple microRNAs, for example the SNP rs9893667 on gene NM_006380 (APPBP2) can influence the target site of hsa-miR-362-3p, hsa-miR-329, and hsa-miR-603 (highlighted in bold).(XLS)  Click here for additional data file

Paper: PMC3310733
